Source: Rummagene, which extracts columns of genes from supplementary tables. Genes are given as human symbols even where the study used another organism, and not in the table's order.

Genes (40): APP, ATP13A2, ATP1A3, ATP7B, CSMD1, DCTN1, DHDDS, DHX30, DNAJC13, DNAJC6, EIF4G1, FBXO7, GBA1, GRN, IMPDH2, KCNA1, KCNMA1, KCTD17, KMT2B, LRP10, LRRK2, MAPT, NKX2-1, NPC1, NPC2, PARK7, PDE8B, PINK1, PLA2G6, PNKD, POLG, PRKN, PRRT2, SCN2A, SLC2A1, SNCA, SYNE1, TWNK, UCHL1, VPS13C
Column: 10072_2024_7690_MOESM1_ESM.docx-1-Gene

Genes (5): GBA1, GRN, LRRK2, POLG, PRKN
Column: 10072_2024_7690_MOESM1_ESM.docx-2-Gene

Paper: PMC11698772
